Gene lists read by software from the paper's tables and supplementary files (Rummagene). Names were converted to human gene symbols, whatever the organism studied; row order is not kept.

Genes (15): CCR1 VAMP5 PYCARD VAMP3 DUSP3 HLA-F IRF7 IFI30 IRF9 NCF1 GNG10 OAS1 FCGR1A IRF2 CASP5
Column: srep02302.nxml--Node
Caption: the host that are significant, consistent and specific contributors to the host's tuberculosis response. **Table 1**  A short list of characteristic nodes seen in tuberculosis top networks. Nodes occurring in PTB_0 and PTB_M highest activity networks, but not in HC_M, HC_B, or PTB_12 highest activity networks that have the potential to serve as possible biomarkers for disease. Nodes showing maximal difference in node weights upon treatment are represented hereFCGR1AVAMP5CASP5OAS1GNG10NCF1IRF7IFI30IRF2PYCARDDUSP3CCR1VAMP3HLA-FIRF9

Genes (1610): DGKG CFLAR FOSL1 TCF7L2 DIAPH3 CALR ICAM1 CCL3L1 RAB5B ARPC4 ERN1 SH3GLB1 APH1A RAD50 EGF FGFR1 RPS6KB1 UBE2B AP4E1 PRKACG CHRM2 TNFSF11 CCL25 HLA-F IL15RA GGA3 NFKB2 GRPR NODAL NFKBIA HBEGF PDIA4 RIPK3 IL3 ABCD3 CHRM4 NRG3 CCL19 POLR3F NFATC1 VPS4A CEBPB TACR2 RRM2B RICTOR INPP5A GNG4 H4C14 TGFB3 UBE2I FGF9 PLN MAP3K20 GNGT1 TAOK2 BCAP31 SELENOS SPP1 MAP3K8 BTC CAV2 PIP5K1C SEC24C ADIPOQ CCR7 SMAD5 HCK CXXC4 PLCG2 ITGA3 FZD4 STAT6 MAP3K13 ADCY1 CX3CL1 CD80 PCK1 NCF4 PSMA2 NR4A1 IFNAR1 BTRC IMPA1 VEGFD ADCY4 TNFSF18 ACTB CUL4B HDAC1 HERPUD1 CTNNBIP1 CD36 PTPRC EDNRB SMURF2 RHOA CD70 ADCY9 SKP1 VPS36 SHC4 THBS1 GOSR2 TNFRSF17 WNT8B MYLK3 F2R PRLR HTR5A BMP5 IL22RA1 MAP3K7 GIT1 FGD1 CLTA TACR3 LIMK2 INPP1 HSPD1 ANAPC7 LTBP1 IL22RA2 CHD8 TRAF6 DVL3 CASP10 IGF2R IL23A SRP14 MARCKS FBXW7 RRM2 BAK1 FGF18 GNB1 PLSCR1 ATG7 IRAK1 PRL UBQLN1 SMAD7 HLA-C XIAP IKBKG CCR8 PLEKHO2 ACVR2B CCNB1 PIP4K2C AP4S1 CXCR3 TNFRSF18 TAP1 RFXAP MYL10 CSNK1A1 SRP19 PIK3R3 PPP5C ITGB5 FGF23 CCL2 SPRED1 CCNB2 PIP4K2B ABL2 THBS2 STAMBP MAPK7 AFDN FGF1 AP2A2 CLIP1 SEC24A CHP2 PSMB2 WNT3A RPS6KB2 MAPK3 FGFR3 DFFA DNAJC3 NUMB SSH1 NFATC4 MDM2 MAPT SEC24B VAV2 SOCS5 RET RASA2 ACVR1C AP3D1 VTI1A IL1A ITGB2 INS SELP NOX1 PYCARD ITGAV CD38 NOG CYSLTR2 PARP1 THBS3 CXCR5 TNFSF8 SMAD1 CXCL8 FGF8 SPRY2 CDK4 CCNG1 SHC1 BRAF MAP4K1 ARPC1B IL5 PPARG HIF1A APAF1 TLR1 GRK5 INHBE PLCG1 ID2 PEX26 APOA2 GOSR1 MAPK8IP3 CRLF2 PRKAR2A SP1 PORCN MYH9 RPTOR CASP3 ITGB4 IRF8 UBE2D1 CHMP6 PSENEN EIF2AK3 GAB1 HSPA5 ARPC2 SSH3 HLA-DRB1 FZD5 PSMA3 EIF4EBP1 RNF125 CCR2 ACVR1B E2F5 FCGR2B NF1 MAX IL1R2 MAP3K6 AP1B1 ABCD2 NOTCH1 ADRA1D SEC23A MTOR GNGT2 TBXA2R DGKA CCL3L3 BMP8A ITGAD ATF4 PPBP IL24 PEX11A SNW1 ARHGEF12 CAMK2G IL23R CCL16 PSMA1 MRAS ABCD1 CHRNA2 ATP6V0A1 ATP6V1B2 ATP6V1D HSPA1A BDKRB1 PPP2R5A PPP1CC FLT4 EP300 ITGAE WNT2 FASLG OCLN PSMC3 AP2S1 APOA1 JAG2 STAT1 ADORA2A NOD2 IRAK3 RRAS HES1 CACNA1G PAK1 PIM1 CDC16 HDAC2 CTNNA2 TRHR SH3GL1 M6PR CDC34 SPRED2 PLCZ1 IFNAR2 POLR2F BCL3 AREG IFNL2 FCGR2C SEC61A2 LEFTY1 FLT1 GNA12 THY1 CSNK2A1 MAPK8IP1 SAE1 ENAH TIFA PRDX1 CAMK2D MAP2K1 DLL3 PLAA ELK4 ADRB2 GDF6 PRKCE PIK3C2B ANGPTL4 DKK2 CASP8 GRK7 MRC1 PSMB1 DERL1 NOS3 ITPKB SKP2 TAB2 PPP2R5D ARPC5L SFRP5 CCL5 VAV1 ERO1A CXCR1 CXCL2 IMPA2 SFRP1 LTA CBL CDK1 PPP3CC EREG HSPB1 PARD6A CREB1 PSMB3 LAT FZD8 CCL4L1 LEF1 MAP4K2 INPP5D PIK3R2 EIF2AK2 CTSD MAP2K2 IFNK ATP6V1F PPP3CB TBL1XR1 ITGA4 SVIP FZD3 LEFTY2 LBP PIK3C2G REL CTNNB1 GABARAPL2 CCL21 HRH2 IL22 CCNE1 HRAS STAT2 IL15 PTPN6 CCL26 PPP2R1A PEX11G LPL SHC2 CDC23 HLA-G IFNG TGFA CTF1 CACNA1I ARF6 PSMD8 PLAU BET1L AP3S2 ATXN3L FCER1G GNB4 DNAJC6 STUB1 BBC3 PSMC1 ITGA2 GNB2 CLTC MAPK12 VEGFA RPN1 IL18 TSC2 DHX58 FLNB BAX SYNJ2 YWHAQ OTUD5 DUOX2 PRKCA CCL24 NTRK2 STX5 CYP27B1 VAV3 CARD9 RAP1B MAPK1 PSMC5 PSMB9 TRAF2 IL7 WNT16 HSPA1L DGKE FZD7 FGFR2 STAT5B CUL5 STX12 DOCK1 ERBB3 PIN1 RIPK1 BDNF IL33 TNNC1 AGAP2 TICAM1 HSPA9 SFRP2 CBLC PPP1CA MLST8 IFNGR2 CXCL13 IL12RB1 INPP5J GRK4 POLR1C SEC24D SNF8 ITCH CCR1 IL20 ELK1 AVPR1A CCL17 HMGA1 PPM1A MAPK8IP2 NRG2 STX8 CCL4 DRD1 CSNK2B ABI2 PI4K2A TRIM25 FLNA GNB3 FZD6 SH3GL3 SOS1 ECSIT KIT CXCL10 FZD10 ATF6B UBA1 KRAS BMPR1A ADRA1B IRF1 SOCS2 TCF7 GH2 ERCC8 CDKN1B RAB7A SEC61A1 GNG8 AP4M1 ATP6V1B1 CCL3 DDIT3 STK11 RAB11A PEX7 ARAF EGFR PSTPIP1 ARHGAP35 FGF4 HDAC3 CD14 MBTPS1 PIKFYVE CXCL1 ROCK1 TUBA4A GNA13 SLC25A5 POLR1D CXCL14 KSR1 FN1 VPS45 MAPK13 MAP3K11 TNFRSF25 ATP2B2 MMP9 TNFSF9 CACNA1H MAP3K2 TYK2 CUL4A MAP2K7 STAM2 UBB NCF1 SNAP23 VCL EDA RAPGEF4 PRKAR2B TGFB2 CCL28 GSN EPN1 DAAM1 SYK HTRA2 F2 GNA11 MFNG IRF4 CD8A CNTF MAP3K10 FGFR4 UBE2V1 SSR1 TANK LTBR CSF2RA KEAP1 CCL1 MAPK11 BAG1 WIF1 ITGB3 AP3B1 LTB4R2 HLA-A GRM1 PPP1R12A ATG5 PIP4K2A JAK3 RXRG LIMK1 HSPBP1 GNA14 INSRR EIF2S1 NEDD4L STAM IL10RB GIT2 CD74 CALM3 INPP4A TLR3 ROCK2 BMPR2 PSMA6 MAPK8 SOX17 MPO NEU1 CX3CR1 TPO EDNRA MAP2K3 CDC42 GRK3 HLA-DMA IL5RA IL4R PTCRA MYH14 CBLB DGKZ CCR10 LHCGR TNFSF13 WNT10A NCK1 IL6 PTPN11 CAMK2B ITGB6 GRK6 EIF4B STX16 TLR5 AP2M1 CYCS UBE3A ACTN2 NCKAP1L FGF19 CDKN2A CCL8 VAMP1 ITGA6 STX1B INPP5E NTF4 CCKBR TNFRSF11A DAB2 UBE2V2 IGF1 WASL F11R CSNK1E AP3M1 TGFBR2 RAD23B PRKAR1B ANAPC11 SOS2 BMP4 IL12B HLA-B VPS28 TSC1 TNFRSF11B ADCY6 PPP3R1 VANGL1 RAP1A IL18R1 FRAT1 SMAD4 CIRSR WAS PEX6 DYNC1I2 CDS2 PCK2 ITGA8 NOTCH4 STX6 PRRT2 MRE11 ADCY8 BCL10 TUBA1A DDIT4 PTK2B CASP9 ITPR1 IL10RA ARFGAP1 SH3GL2 RBPJL BDKRB2 VEGFC GNG11 CHRD TNFRSF19 AKT2 GNG13 POLR3A RNF5 PRKN CDIPT GNAI2 MPL IQGAP2 HYOU1 PIP5K1A PPP1CB JAM2 NCKAP1 NSFL1C MAPK14 FZD1 POLR2L STAT3 AGAP1 BMP8B STX7 CDKN1A RBX1 TBK1 LMAN1 ITGAM IFNLR1 ATR CHEK1 RFX5 FBXO4 TRADD TNFRSF13B TNFRSF12A GNAI3 GRB2 WASF2 CCL23 CYSLTR1 IFNL1 PPM1B PIK3CA FAF1 STK3 EIF2AK4 MMP2 WASF3 IGF1R ITPR3 RAF1 GAB2 PRKACB GABARAP SOCS1 STX2 TNFSF14 SEC61B NRG4 VCP CTNND1 PI4K2B WNT2B CD40 MEF2C TNFSF12 NLRP3 CUL2 FCGR2A GDF7 PTGFR CSF1 DGKB DIAPH1 JUN HLA-DRA NFYA CSF3 PSMA8 POLR2K CXCL11 PIK3R1 IRAK2 APC2 CCR6 CEBPG EPO NEDD4 RBL1 FBXW11 ILK PIK3CD ARPC3 PLA2R1 CTBP2 MKNK2 NAE1 LFNG RASGRP2 MALT1 PPP2R1B STX1A MAP4K3 TNFRSF1B VAMP5 CDS1 PSMD4 FBXO6 PTPN5 CHRM1 SMURF1 RPS6KA1 ATM HLA-DQA1 EZR ITGAL ATF6 SOCS7 SUGT1 IFNGR1 CALM2 C3 BCL2L1 KAT2B CCL22 UBE2J1 NFYC PSMD12 PIK3C2A TNFRSF6B IRF3 HTR2B GADD45A RASGRF1 GH1 PSMD6 ITGAX GLB1 MAP3K1 PLCB4 PXN GNAL XBP1 PDGFC CLTCL1 AP4B1 BAIAP2 ADRA1A HLA-DMB DDB2 GABARAPL1 UBA3 CAMP RPS6KA3 PTGS2 CASP7 ANAPC2 PAK2 ITGA5 BMP7 MAP2K5 NCF2 FCGR1A ITGB7 MAP2K4 MAP3K4 GNAS MYLK2 FGF7 NLRP1 NOS1 ACTN1 VASP SCP2 TIAM1 WNT3 GLA ASAP1 PIAS2 DDB1 UBA2 TAP2 PIK3CG TKFC TNF PSEN2 CCKAR ACVR1 CASP5 ATP6V0A4 PDIA3 TGFB1 SH2D2A POLR3B ANAPC1 CCL27 CTSA MYL9 IL4 CTSL PRKAA2 PLCD3 GNG3 SRF NRG1 ACVR2A DKK1 CDC27 ATXN3 CCND2 VAMP3 OCRL HSPA8 RPS6 NR1H3 KLRC2 IL2RA ITGA10 CHUK MAVS CTSS IL2 WWP1 PRKCI MAP3K3 ARRB2 MYL7 NFATC3 LEPR MAPKAPK2 RRAS2 CSNK2A2 VPS4B CAMK2A LY96 YY1 PPP3CA TNFRSF10B CYFIP2 MYL5 IL6R NCSTN TNFAIP3 FGF10 TNFRSF10A NOX3 CCR9 MYL12A MYL11 TLR6 RAB5A ARHGEF7 BMP2 GNA15 LYN IL21 EPS15 GHR GADD45G TLR7 DUSP2 NBN CD27 AZI2 ASAP2 ADCY2 PRKCSH IL17B AP1G1 PPP2R5B SLC9A1 GRK2 WNT7B RAC1 PIP5K1B NOX4 SFN RAC2 CDC26 BRCA1 TP73 RELA PRKCB VDR PSMD1 PSMB7 PIAS3 CRKL CACNA1B SRC CARD16 ID3 UBE2D2 SSH2 CREBBP IL10 TP53AIP1 RPS6KA2 PEX11B BCAR1 MAML3 BST1 IL13RA1 DNM2 TIRAP NFAT5 PPP2CB ARHGAP5 PIK3C3 TICAM2 DNM3 VAMP7 PARD6B CD40LG IL12A AP3S1 CCL7 GRIN2C RASGRP1 IL1RAP STAT5A JAK2 NKD1 ADORA2B SPHK1 NCOR2 CASP2 GDF5 IRF2 HSP90B1 VEGFB VAMP4 BMP6 IL21R B2M ARHGEF6 PPARD BECN1 RAC3 PSMD11 IL20RA MAP3K12 RASSF5 IQGAP1 CDC20 GNAI1 PML CXCL3 CCND1 IL1R1 DTX1 PF4V1 CALML5 MYL12B PSMB6 PFN1 POLR2H ACTG1 PLA2G1B RXRB ADCY5 EDAR PHKA2 ATP6V0A2 SMAD2 TRPC1 CTNNA1 RBL2 TNFRSF10C XCL2 CER1 PTEN CCR5 GRIN2A UBE2N NPLOC4 BET1 GNG12 TNFSF10 VAMP2 ADCY3 FGD3 FAS NGFR OXTR NFE2L2 PARD3 MOS RYR1 LEP GRM5 SMAP2 PSME1 IGFBP3 IFNA17 TLR2 TBKBP1 ARPC1A DAD1 IL6ST ELMO1 PSMB5 SENP2 ERBB4 VHL ERO1B CALML3 NTRK1 CYBA CACNG3 IL11RA UBE2D3 VAMP8 LAMP1 PPID LRP5 SUMF1 CYLD IL3RA DGKI TBL1Y GNG7 NFKBIE RIGI DGKQ SEC23B DUSP22 DLL1 CASP12 CLEC4M TAB1 ITGA1 PTPN7 GSK3A PYDC1 RPS6KA6 PLCB1 RAPGEF3 ITGA9 PSMD3 CSF3R ARRB1 LGMN RHEB MKNK1 TSG101 AP1S1 CISH PSMC4 UBXN6 IRF9 SORBS1 AGTR1 NKD2 ANAPC5 AP2B1 DLL4 TLR4 RASA1 NRAS DDOST HSP90AB1 SH3GLB2 TFDP1 PAK4 RPS27A ARHGEF4 WNT5B KAT2A CYFIP1 WNT9B AXIN1 IFIH1 ABL1 WNT6 DCN CHRM3 PPP2R5E DNAJB1 HGF MECOM IRAK4 MAML1 ITGB8 DUSP1 NOS2 NGLY1 IL25 PRKCD FST CCL4L2 UBC GSK3B CYBB SH3KBP1 IL13 INPP5B MEFV CHRM5 ISG15 OSM FGR GRIN1 PI4KA IL17A CSF2RB GADD45B PSMA4 HSPA4L RAPGEF2 IL11 SCARB1 LMNA PI4KB RDX ERBIN PPARA DRD5 SPI1 DVL1 RPS6KA5 PPP1R15A DTX4 PSMB10 UBE2NL PSMA7 PIK3CB CDK6 GALNS NFYB DIABLO EPOR MAP4K4 RPS6KA4 PEX5 ZBP1 CCR4 TRIM32 AKT3 LTB CAV1 ADCY7 NFATC2 MAPKAPK5 PSMB8 DDX3X NTF3 PARD6G FOXO3 TAPBP EIF4E GRIN2D TUBA1B CTNNA3 PLCB2 E2F4 ADRB1 FZD9 INPP4B CSF2 ADAM17 TNFRSF1A ID1 CAMK4 RUVBL1 TIAM2 ITGA11 CXCR4 STING1 FOS GNB5 LIFR JAG1 IFNB1 TXK HTR7 TBL1X UFD1 NFKBIB CHMP2B MYLK PPP2R5C NOTCH3 GNG5 MBL2 UBQLN2 BCL2 RFXANK ARPC5 DGKH SOCS3 RBPJ CHEK2 CCL11 POMP NFKBIZ CAPN1 PEX12 IKBKE WNT8A PLCD1 DVL2 TNFSF15 GNAQ TNFSF13B NOD1 ATP6V1A PTGER1 LIF CALML6 RAD23A NFKB1 YKT6 LRP6 POLR3H NLRC4 MSN ITPR2 FCGR3A AMH TUBB PDGFA FGF6 GNG2 BAD CXCR2 SOCS4 WNT5A INPP5K ITGA7 XCR1 TLR9 ATF1 PDGFB IL2RG JAK1 CTSB PRKACA FGF2 PREB PLPP1 TNFSF4 SIAH1 CD63 ADRB3 WNT11 PPP2CA TP53 ASAP3 CTBP1 FLT3LG PLCD4 CACYBP PSMA5 CCL18 TCF7L1 HRH1 CIITA PSMD14 COMP ATG12 AVPR1B WFS1 CXCL16 ITGA2B DGKD NLRX1 WASF1 IRF7 PRKAR1A HSPH1 CNTFR NOXO1 CANX PPP3R2 IL20RB STX10 IL1B CCL20 SFRP4 RNF7 ITGB1 FZR1 PIK3R5 SEC13 PRKCZ PREX1 PSMD2 INHBC CXCL12 VCAM1 AP2A1 TRAF1 ELOC CXCR6 TAB3 SIKE1 PEX10 WNT7A CD86 PTPN2 PRKRA PRKCG PDPK1 SMAD3 PSMD7 UBA7 PDIA6 CASP1 P4HB PRKX PTK2 HSP90AA1 PSEN1 NLK HTR4 SHC3 CCL14 WNT4 ERC1 ID4 MDM4 CDH5 BID USP8 SEC62 PAK3 IL2RB KDR IL9 IFNL3 ARHGEF1 MAP3K14 DAXX NTSR1 INPPL1 HES5 C1R DKK4 HTR6 LSP1 PFN2 PIAS1 MET MYC DNM1 SERPINB9 AMPH SLC8A1 JAM3 AIFM1 CLTB CARD18 CAV3 WNT9A IL19 TACR1 CCR3 EIF2AK1 CASP4 SYNJ1 SPHK2 TRAF3 MYD88 RFNG PF4 NUMBL MAPK10 PTAFR PAK5 IKBKB PDCD6IP PTGER3 CXCL6 GRK1 THBS4 NOTCH2 FADD TGFBR1 RXRA STX4 DNAJA1 MAPKAPK3 OSMR CCNE2 RIPK2 CCL15 TUBA1C CD209 CUL1 ACTN4 CXCL9 IFNA1 ZFYVE16 MAML2 PRICKLE1 ELOB PSMC2 PLCB3 SYVN1 PEX1 CDK2 NLRP2 APC CD82 TNFRSF10D HTR2C NGF ITK CHMP2A BAG2 IRF5 DOCK2 INHBB FZD2 FBXW8 HGS SMAD6 KITLG SEC63 WNT10B SMAD9 CRK BIRC3 UBE2E2 STX3 AXIN2 PDGFRA EEA1 HTR2A DNAJB11 ANAPC10 GNG10 DAO MYL2 MAP2K6 PSMD13 CCL13 PSMB4 NCK2 BAG4 SNAP25 PLCE1 CAB39 CDC37 TSLP DIAPH2 IL17RA VTI1B AKT1 IL7R POLR2E SORT1 H3C14 CRYAB BIRC2 PIAS4 CD4 ERBB2 INHBA PSMC6 PRKAA1 ANAPC4 PLD2 BMPR1B CALM1 PAK6 RELB HSPA4 CXCL5 MAP3K5 ATF2 MRC2 HLA-E PLD1 PDGFRB ITPKA BRK1 FLNC MAPK9 LDLR WNT1 XCL1 RAB5C VPS37B CUL3 IL9R
Column: srep02302-s1.xls-S1-Supplementary_Dataset_Mining_large-scale_response_networks_reveals_topmost_activities_in_Mycobacterium_tuberculosis_infection
Caption: Supplementary InformationDataset 1

Genes (1638): CARD9 CDC34 ACSL4 HSP90AA1 AXIN2 ZBP1 BET1 RPS6 NR1H3 ERBB3 IRF7 RPTOR CSF2RA ICAM1 PLN CCR1 DAO SP100 KIR2DL3 DNAJC6 KLRC2 CDKN2B NR4A1 CDKN1A F2R PRKACB ERP29 IFNA13 PAK5 NLRC4 RPS6KA6 FZD6 CHMP2A PSMA8 CYLD PSMD8 RYR1 CSNK2A1 ELOC HSP90AB1 RRM2 PIK3R3 ANGPTL4 THY1 CDC16 POLR3A ITGA4 HYOU1 MAP3K1 PSMD13 DGKD GNAI3 AREG AP2B1 IL7 FADS2 INHBE TFDP1 PSMA7 PLPP2 NFATC4 MPO MYL12A CRK NBN BAG1 TIFA UBE2J1 PI4KB NF1 GNA11 WNT2 ROCK1 CACYBP MMP7 DEFA5 PLSCR1 VAV1 IL7R TNFAIP3 SLC27A4 TLR3 CSNK1E EDAR NOX3 ANAPC4 USP8 GNS DNAJB1 RXRA CD209 STX16 CAV3 NCOR2 VEGFA AP4E1 NUMB WNT3 RAB5A BAG2 RASA1 PLCG2 CD27 PRKAA2 WNT5B CSF2RB ACP5 SYNJ2 CTSS DVL1 MBL2 BMPR2 RET SFRP2 ARRB1 TRIM32 CXCR3 CCNB3 STT3B TLR1 TXNDC5 PLTP TNFRSF13C ACVR1C GRB2 CUL1 PAK3 PLA2G12B CCL5 LAT DNM1 HTR4 INPP4A XCR1 PIK3CA IRF4 CHP2 NFYC NFATC3 ITGA8 ERC1 PFN3 SEC24C MYD88 E2F4 RPS6KA5 PLA2G6 CIITA SMAD3 NGFR STT3A ATP6V1A FCER1G CPT1C SORBS1 KIR2DL1 YWHAQ KIR2DS4 VAMP3 CCR9 ADCY9 SH3GLB1 MKNK2 CAMK2D FGF2 CYP4A22 DERL3 FZD8 IFNA7 TNFSF10 FGF7 CISH PHKB UBE2V1 SMAD6 PSMB1 PPP2R5D IFNA17 CALML6 BRAF SOS2 DGKQ BCL3 PPP1R12A INPP5D RASSF5 SORT1 IL17A TOLLIP GALNS PTEN TFRC LBP CCR10 EGF NEU1 IL3RA BRK1 PSMA5 MAPK10 AP1M1 ABL2 TNFSF13B PLA2G10 MAP4K4 PEX11A KDR NTRK1 ANAPC10 PPID IL17RB PSEN1 PIK3C2G IL6R TLR2 DNAJA1 PSMD11 PRLR IFNA5 JAK1 TIAM2 PEX1 FCGR3A FGD3 NRAS JAK3 LDLR IL4 PRKX POLR3B AP2M1 CSNK2A2 BMP6 MYL9 POLR2F IRAK4 BAIAP2 SERPINE1 RIPK3 PSMD2 DAXX DFFB TRAF6 EIF4E AZI2 WNT16 CASP9 CDK4 IRF3 ATP6V0D2 HERPUD1 VPS28 MYC PLCB1 SOD1 SIPA1 PRKAA1 PTK2B PXN UBE2G1 ARHGAP35 PRKCZ VEGFC IL9R PITX2 ATP6V1B1 TNFRSF1A IL9 SH3KBP1 NUMBL NCF1 WNT1 STAT1 HLA-E CALM1 CEBPG DAAM2 DDX3X RASGRF1 ANAPC7 TNFSF8 ISG15 COP1 DDIT3 PPARG SCP2 RAD23B VAV3 NOG ADCY6 ADAM17 IL15 DTX1 XIAP NLRP2 ITGAX PRKCA PSMB2 WNT7A WNT9A ULK1 UBA7 RPS6KA3 IFNA14 SMAD4 DUSP4 MLST8 BCAP31 DEFB4A CAMK2A KAT2A IFNA16 IFIH1 MAVS SPRY1 IKBKB INHBC MAP2K4 RPRM ATP6V0A4 GBP1 RBL1 PIK3R2 NFATC2 CAMK2G CAMK4 CPT1A MAPK4 ADRB2 GIT1 EIF2AK3 TGFB3 ID3 IRAK1 CAMK2B HSPA5 ZFYVE9 IFNLR1 GNGT2 ARSB INPP5B FN1 ACTN1 PLCD1 CALM2 FST DERL1 GK PDE1B STAT3 PIDD1 SEC31A NLK APOC3 IL11RA GNGT1 PSMC5 TUBB SCIN FAS NOX1 MAPK7 NOS3 FZD9 HLA-DOA ID4 TXK BAD RASGRP1 PRKCB WNT2B VAMP5 ATP6V0A2 MAP3K8 RAP1B PPP2R1B MYLK2 ARHGEF1 GADD45A NOSIP PPP2R5E FBXO2 SOCS3 PRKCD IL10 CUL4A MAPK8IP2 CLIP1 HLA-DRB5 DFFA PSMC2 TRIP6 SOCS1 ATP2A2 ARRB2 SESN1 CCNG1 ACOX3 FZR1 IFNA6 CDC26 CSF3 IL18R1 PLA2G2E GGA3 ITGB7 CDK2 ITGAL ARHGEF12 IL13 CCL28 MAPKAPK5 CCNE1 PDE1A REL PAK4 PRKCI PDCD6IP BCAR1 ANAPC1 SEC24A CDS2 SLC27A1 MAPK6 DIAPH1 CYBB ME1 PIN1 SPRED1 RFXAP VTI1A LAMP2 KIR3DL2 ACOX1 ACVR1B BAG4 ARPC3 EIF2AK2 IRF2 RCHY1 NCSTN PIK3CD GOSR2 ID2 RAPGEF4 BMP8B TANK HLA-DRB1 CDC42 RICTOR RHOA MAP2K2 CASP8 PSENEN PSTPIP1 AP3B1 POMP MFNG SH3GL3 ADCY3 INHBB LIF OLR1 CACNA1G ATM RELB INPP5A PSMA1 HLA-DQB2 BCL2 PARD6G FGFR2 ITGA5 APOA1 GNB4 MAML1 SCD5 GAB1 ECSIT PLAU WNT10A AP3S1 ERBIN MAPK9 MAP3K7 PLPP3 IRF1 ATF1 KIR2DL4 JAG2 ARPC5L CHEK2 IL23A TCIRG1 IL33 HLA-DPB1 NFKB1 RUVBL1 PSMB8 MAPKAPK3 MYL2 FBXW7 TUBA1C ITGA3 NFE2L2 ACSBG1 ATP6V0A1 IL21 CASP5 TAP2 ATP6V1F GNG3 CTNNA3 PARD6A BST1 APAF1 DUSP1 CARD8 FLNA CD4 PIAS4 TNFRSF9 ITGB3 CD80 DDB2 GNG7 PLCB2 SEC61G CYP7A1 SMAD2 NFKBIB BMP4 ITGB2 RRM2B IL15RA SHC3 FGFR4 PIK3C3 GNB3 NFKB2 CUL2 AP2S1 SFTPD GNA15 KLRC1 CD14 ATP6V1B2 ERBB4 CCL11 NOD1 IL20 TAP1 PSMC1 RPN1 VAMP7 PIP4K2A DTX2 CYFIP2 ATP6AP1 PSMB4 WNT9B CXCR2 ARHGEF7 PTPRR FGF8 HLA-A EI24 RASGRP3 SLC8A1 EPS15 IL19 BAK1 HSPB1 SPRY3 TNFRSF10A CYP4A11 EGFR IKBKG FGFR3 CCR5 ACTN2 IRAK3 AP3M1 ITPR1 CD8B ID1 PLCD4 PIAS3 PEX14 SH3GL2 SYVN1 PEX12 IFNA1 FGFR1 LFNG NCKAP1L SMURF2 IL6ST SLC25A5 CX3CL1 CDC23 GDF6 VEGFB ARHGEF4 WNT8B DHX58 IL4R INHBA SEC62 ACTB MAPK12 HLA-DOB PGF HIF1A ADCY8 CDK6 ACTG1 SESN2 ADCY7 SENP2 STX10 JUND INPP5K GDF7 ACSL1 UBA3 TNFRSF10D DOCK1 FGF3 ITCH MAP3K14 ABI2 GRIN2C ITGAV IL3 SPHK1 RRAS2 PLPP1 CNTFR NFATC1 FZD1 ATP2A1 MAPK11 PREX1 LDLRAP1 IL1R1 TNFRSF18 PI4KA POLR1C MSN STAT4 HSPA9 ERBB2 CD38 ATP6V0D1 ITGB8 PIK3CG FABP4 TRADD NFKBIE GRIN1 ADCY1 NCF4 UBB TNF LYN DTX4 DDB1 ABL1 FADD CCL2 PSME3 FCGR2A ACSBG2 TNFRSF11B SKP2 HSPA1A BIRC2 HDAC2 IFNA8 IL10RB NFKBIZ CCL1 CLTB HSP90B1 PSME1 CDS1 AQP7 INS IL2 POLR1D TNFRSF1B IL11 SRF FGD1 FCAR STX3 BCL2L1 GNG10 PSME2 TNFSF11 ITGB4 PIK3R1 LEP RIPK2 PDIA3 SLC9A1 CTNNA1 CXCR1 TNFRSF13B WASL LMNA SNW1 ATP2A3 PSMB6 CASP10 SAR1B TGFBR1 PLA2G4F GRM1 ERCC8 PLA2G4E IFNAR2 NGLY1 MDM4 CSNK1A1L IL17RA CCR3 PSMD12 MET NFAT5 WNT4 CREB1 CCND1 CCR2 CDH5 ITK WNT11 IQGAP1 EIF4E2 CHMP6 ANAPC2 PSMB9 LAPTM5 TAB1 ENAH CASP7 CEBPB CCR7 GNAL GAB2 HGF NOD2 ELOB PIP5K1A PSEN2 NKD1 UBE2D1 TRAF3 JAG1 RAC3 SHISA5 UBA2 PLA2G5 H3C14 BCL10 WASF1 EIF4EBP1 CXCL11 SFN HSPA1L HLA-DRA PEX7 HSPD1 IFNGR1 PPP3R1 WNT8A IL1A FOS PYCARD STAT6 FBXO6 VHL VPS45 CLDN6 KSR1 IL22RA2 NFYB TNFSF4 LIFR RYR3 GNAQ PAK1 PPP3R2 TNFRSF10B TRAF2 IL2RA PIK3R4 CASP1 MMP2 TNFSF14 BMP8A CYFIP1 RHEB UBE2I HLA-G STAT5B CXCR6 GNG11 CCL19 HLA-DRB3 SEC24B UBE2N INPP1 ACSL3 TP73 EDNRA CX3CR1 TIRAP GNAI2 STX1B RAF1 PRKCSH PSMC4 SLC11A2 ILK DIAPH3 PPP1CB SHC2 RABEP1 ACVR1 GNAI1 TNFRSF12A XDH CASP3 PPM1B PI4K2A SMAD1 KIR2DL2 P4HB IL22 RPS6KB2 PLCB3 SAR1A RAD23A HSPA8 RAP1A WWP1 IL20RA PPP2R1A UBE2NL GOSR1 IL24 GLB1 ULK3 RAPGEF3 THBS2 CCNB2 CSNK1A1 PTPN2 TYK2 LMAN1 IKBKE HLA-DQB3 TNFRSF10C UBA1 ARPC1A MAP3K2 AP1M2 PDIA4 ARHGEF6 MRE11 FCGR1A ITGA6 AP1S1 GGA2 MAP3K11 IL12A RELA GNA14 IFNB1 RBPJL GSN IL1R2 ATP6V1D IL5 TAB3 CTNND1 PIP4K2C PPP5C FLNB PTPRC PLA2G2D CLDN7 NOX4 FRAT2 DGKH CHRM3 CCR8 STAT5A SPP1 CRLF2 ITGAD HLA-DQA2 GNG13 PEX13 PDE1C CAMP ZFYVE16 NCK2 LTB4R2 CALML3 SSR4 CYP27B1 OSM SEC23B LHCGR UFD1 IL21R TNFRSF19 DUSP3 WNT5A AKT1 FBXW8 MAP3K3 CFLAR IL23R HLA-F RPS27A VANGL1 EIF2AK4 CD82 CAV1 CTSK CBL FABP1 INPPL1 IMPA2 PDIA6 GRIN2A LIMK2 DGKI LTBP1 MYL11 CXCL9 PEX11B SP1 PSMD14 HBEGF ADCY2 VCL NTRK2 SELP SNAP25 CDKN1B LTA HES5 CBLC PRL ACOX2 PSMB5 PLCB4 TPO PLIN1 IFNA2 CTSA FOXO3 DNM3 CDKN2A MYLK3 OCLN PTPN6 STAM IL6 CTSE DEFB103A SPHK2 PEX19 ITPKB TICAM1 FGF5 GNG5 IL2RB LIMK1 PIM1 IL20RB PIK3R5 FLT1 PSMD4 TLR6 FCGR2C ATP6V0C SRP19 AP2A1 UCP1 KITLG CCL3 NAE1 SSR1 VASP DNAJC10 RRAS ACVR2B DIAPH2 FBXW11 ADCY5 HSPA4L PSMC6 CYP8B1 ATF2 GNG2 IL2RG PLA2G12A SMURF1 NOTCH4 CXCL12 ARSA MARCKS IQGAP3 PSMA3 FRAT1 PSMB3 MAP2K1 DGKE AXIN1 VCP IMPA1 ACTN3 PIK3CB PDGFRB ACAA1 DVL3 HLA-DMA SKP1 DLL1 EHHADH ATP6V1H CDC20 VEGFD EREG IL10RA CTSD VTI1B CD36 GADD45B MAP2K7 SOCS7 FZD7 OXTR IL18 PRKCG HLA-DRB4 UBQLN1 ACVR2A FBXO4 ARPC4 ARF6 CXCL16 ROCK2 VPS36 STRADA CER1 FLT4 MAP3K10 NOS1 TNNC1 CHMP2B PRICKLE1 TLR9 EDA2R UBE2B STEAP3 RFXANK GGA1 MAPK8IP3 TNFRSF11A EP300 NOTCH3 PFN2 SNAP23 KLRD1 MAP2K5 GHR FGR FGF20 INSRR STX7 AGTR1 VAMP1 TLR4 CFL2 HTRA2 GNAS C1R FZD2 PCK1 CREBBP FZD5 IL1B RPS6KB1 MAPK8IP1 TNFRSF4 LEPR TBL1X JAM2 MAPT PSMC3 AKT3 POLR2L MAP2K6 PSMA6 WNT7B IRF5 DNM1L GNA13 PRKACG PLA2G2C MYL12B C3 PEX5 IGF1R GNG4 FAF1 ATG12 GTSE1 GK2 GRIN2D RPS6KA1 NGF MYL7 BIRC3 IL13RA1 MALT1 PTPN11 TSLP EEA1 M6PR WNT3A CD8A NRG1 SNF8 POLR3F ITGB1 HDAC3 DIABLO PPP2R5A ATG3 TGFB2 IGF2R DVL2 SPRY2 SCD DAB2 TNFRSF6B ARAF TRAF1 MPL KRAS SMAD7 PLA2G4B SYNJ1 CALM3 PLA2G4A AP4M1 DBI MEF2C INPP5J CTSB SOS1 GNB1 ACADL ACSL6 CCNG2 VAMP8 HLA-DQA1 B2M FGF23 PSMB7 RAD50 DGKA WASF2 SEC63 AMH DOCK2 STUB1 UBE2V2 DNM2 PSMD7 GIT2 PIKFYVE SPI1 CHRM1 FASLG PRKAR2A CCND2 LRP5 AMPH PIP5K1B GNB2 ATP2B2 FZD10 ARHGAP5 EIF2S1 ADAR NLRP1 IFNAR1 ELK1 PAK6 PEX11G TNFRSF14 CXCR4 IRAK2 PPARD JAM3 JAK2 CDK1 PTPN5 PPP2CA HMGA1 PIK3C2A IFNG SH2D2A STK3 DAAM1 NOTCH2 UBE2D2 NTF4 BMP7 MAP3K5 TAPBP TGFBR2 BMPR1A PI4K2B CTBP1 MAP2K3 NOS2 IFNA21 PLA2G3 PARD6B CACNA1B DGKG FOSL1 INPP5E TACR1 ATF6 DGKB TNFSF15 NEDD4 PTAFR IL5RA F3 PLCZ1 TLR7 RIPK1 ITPR3 ULK2 MAP3K6 KIR3DL1 EPN1 PLA2G1B E2F5 SMAD5 CR1 FGF10 SOCS4 VAMP2 EIF4E1B SOX17 TP53AIP1 ADCY4 UBXN6 NCKAP1 TSC2 ADGRB1 BMP5 SMAD9 SREBF1 PSMD1 TGFB1 GNB5 PARP1 CDC27 SESN3 PCK2 AP1G1 OCRL ITPR2 CYBA DTX3L ITGB5 MAPK1 RFX5 TICAM2 RNF5 CHUK LY96 OAS1 HDAC1 CD74 PSMA2 TIAM1 RASGRP2 PPP1CC BRCA1 WASF3 FZD4 IFIT1 ATG7 HMGCS2 XBP1 PSMB10 TAB2 GNG12 PPP3CA DLL4 RNF7 HCK WAS WNT10B STMN1 IDS POLR2E CTBP2 PLD1 KLRC3 TCF7L2 CXCR5 PLA2G2F BDNF CUL3 MAX HRAS NOXO1 TGFA AP4B1 TRPC1 SRC POLR3H POLR2H LPL CPT1B RAB7A IDH1 ELMO1 BAX HLA-DQB1 CYCS MAPK3 ATF4 OSMR HGS TP53 PPP2R5B GSK3A RDX CCNE2 DNAJB11 HSPH1 STX5 MAPKAPK2 DUOX2 IL22RA1 PERP SUGT1 ITGA9 RASA2 GNA12 AP4S1 INPP4B HLA-DMB CLDN1 PLCG1 CSF2 CD63 KIR3DL3 WNT6 ACKR3 TCF7 PPP3CB PTK2 HLA-DPA1 RBX1 SEC61B MAPK8 PDGFRA CHEK1 MTOR IFNA4 GAS2 GRK2 SIAH1 CXCL8 TNFSF12 PFN4 LRP6 HSPA4 PIP5K1C KIT ITGA2B UBQLN2 CSF3R AP2A2 SRP9 TBK1 SH3GL1 EZR LSP1 CANX IQGAP2 CALR CFL1 SERPINB5 CRKL CDC37 TP53I3 PML AKT2 MAPK13 ACTN4 CUL5 CASP6 CTNNB1 RYR2 BECN1 ARPC2 TIMP1 ENDOG MAP3K4 NFYA STX2 RAC1 ARSG CD40 ATP6V1E1 FLT3LG CCND3 CBLB SHC1 GSK3B AMHR2 SGSH PRKN CXCL14 AP3D1 PLA2G4D RBL2 TNFRSF17 MDM2 CALML5 APC TSC1 PIAS2 PTGS2 BMP2 CAV2 PRKCE CCNB1 APOA5 STK11 NCF2 PPP2CB STX1A DCN PEX6 RBSN PPM1D GNG8 TCF7L1 NFKBIA PORCN MOS IFNA10 MAP4K2 NOTCH1 POLR2K SYK JUN CLTC PEX10 BET1L ARPC1B RBPJ STING1 LEF1 TBKBP1 F11R CCR6 PRKACA APOA2 IFI30 CDIPT YKT6 LAMP1 HES1 IGFBP3 HLA-B FLT3 IFI6 NSFL1C SEC24D STX4 NPLOC4 SEC23A BMPR1B SCARB1 IRF8 FGF21 IRF9 PPP3CC PIAS1 ITGAM F2 KAT2B GADD45G RPN2 ARPC5 MARCKSL1 ANAPC5 PLA2G2A CCR4 CHRNA7 PPP2R5C BTRC EPOR PLCE1 PSMD6 CD86 CPT2 FZD3 IER3 RAPGEF2 AP1S2 PIP4K2B STX12 IL13RA2 PSMD3 MYLK ACSL5 NLRP3 RAC2 TNFRSF8 CYP27A1 PLD2 TUBA1B CTSL STAT2 ASAP1 NCK1 CHRNA2 IGF1 PARD3 ADIPOQ DKK2 H4C14 MMP9 GDF5 PLCD3 STAM2 MYL10 APC2 FABP3 CLTCL1 MYH9 ITGB6 MMP1 CUL4B PIK3C2B DNAJC3 PPP1CA SOCS5 CXCL13 CRYAB AIFM1 IFIT2 EIF4B ACADM UBC PSMA4 CD68 RPS6KA4 TNFSF13 PDGFC KLRC4 PPARA ITPKA VCAM1 AP3S2 SOD2 THBS1 PMAIP1 SOCS2 CSF1R PLAA PAK2 ELK4 ATP6V0B DGKZ IL1RAP STX8 MAPK14 VPS37B PTCRA TSG101 NTF3 DKK1 ATG5 CDC25B CXCL10 BID VDR DERL2 UBE2E2 NODAL SHC4 CARD6 VAV2 CLDN2 YY1 ZMAT3 DDOST RPS6KA2 LTBR AGAP1 STX6 CCL4 RIGI PFN1 PDPK1 MRAS IL12B PPP1R15A ANAPC11 DTX3 NDUFA13 MYL5 PHKG2 DLL3 AFDN
Column: srep02302-s1.xls-S1-Unnamed_1
Caption: Supplementary InformationDataset 1

Paper: PMC3725478 (part 1 of 2)
